Gene lists read by software from the paper's tables and supplementary files (Rummagene). Names were converted to human gene symbols, whatever the organism studied; row order is not kept.

Genes (12): RPL30 PPIA RPL5 B2M ACTB RPLP0 YWHAZ RPL34 HPRT1 GAPDH RPL13A HNRNPA1
Column: APJCP-17-5229.nxml--Human_prostate_cell_lines; APJCP-17-5229.nxml--Unnamed_2; APJCP-17-5229.nxml--Unnamed_4; APJCP-17-5229.nxml--Unnamed_6
Caption: were the most stably expressed genes, in contrast B2M was the least stable gene (**Table 1**)  The Ranking of Candidate RGs According to Their Expression Stability by GeNorm and NormFinder in Human Prostate Cancer Cell Lines and Biopsiesgene symbolHNRNPA1YWHAZHPRT1RPL5RPL13AGAPDHRPL34ACTBRPL30RPLP0PPIAB2M

Paper: PMC5454663
